Paper: PMC7379510
Gene lists read by software from the paper's tables and supplementary files (Rummagene). Names were converted to human gene symbols, whatever the organism studied; row order is not kept.

Column: Table_2.xlsx-Death_pathway_array-Supplementary_table_2_Normalized_gene_expression_detected_by_Cell_Death_Pathway_Finder_array
Caption: had no effect on cell viability (Figure 3F). Normalized metabolite concentrations are shown in **Supplementary Table 2**  Click here for additional data file
Genes (81): ABL1, AKT1, APAF1, APP, ATG12, ATG16L1, ATG3, ATG5, ATG7, ATP6V1G2, BAX, BCL2, BCL2A1, BCL2L1, BCL2L11, BECN1, BIRC2, BIRC3, BMF, C1orf159, CASP1, CASP2, CASP3, CASP6, CASP7, CASP9, CD40, CD40LG, CFLAR, COMMD4, CTSB, CTSS, CYLD, DEFB1, DENND4A, DFFA, DNAAF19, DPYSL4, EIF5B, ESR1, FAS, FASLG, FOXI1, GAA, GADD45A, GALNT5, GRB2, HSPBAP1, HTT, IFNG, IGF1, IGF1R, INS, IRGM, JPH3, KCNIP1, MACO1, MAG, MAP1LC3A, MAPK8, MCL1, NFKB1, NOL3, PARP1, PARP2, PIK3C3, PVR, RAB25, RPS6KB1, S100A7A, SNCA, SPATA2, SQSTM1, TNF, TNFRSF10A, TNFRSF1A, TP53, TRAF2, TXNL4B, ULK1, XIAP
